Paper: PMC10847103
Source: Rummagene, which extracts columns of genes from supplementary tables. Genes are given as human symbols even where the study used another organism, and not in the table's order.

Column: 41598_2024_Article_52862.nxml-Table_1-Treatment_short_form; 41598_2024_Article_52862.nxml-Table_1-Split-split_plot_design_2; 41598_2024_Article_52862.nxml-Table_1-Split-split_plot_design_3
Genes (7): C2, C3, C4A, C5, F2, F3, PSMD1

Column: 41598_2024_Article_52862.nxml-Table_1-Split-split_plot_design_1
Genes (6): C3, C4A, C5, F2, F3, PSMD1
